Paper: PMC11318821
Gene lists read by software from the paper's tables and supplementary files (Rummagene). Names were converted to human gene symbols, whatever the organism studied; row order is not kept.

Column: APJCP-25-1649.nxml-Table_1-Gene_Symbol
Genes (5): POLR2K, PSMD11, RPL7A, RRP15, SNU13
